Paper: PMC9886283 (part 82 of 238)
Gene lists read by software from the paper's tables and supplementary files (Rummagene). Names were converted to human gene symbols, whatever the organism studied; row order is not kept.

Column: Table1.XLSX-target_module_dn_symbol-Unnamed_27
Caption: Click here for additional data file
Genes (2229): A2M AAAS AAR2 AARS1 AARSD1 ABCA6 ABCB6 ABCD2 ABCE1 ABCF3 ABHD4 ABL1 ACAT1 ACAT2 ACBD3 ACBD4 ACLY ACOT9 ACP3 ACTB ACTG2 ACTN3 ACTR1A ACTR1B ACTR3 ACVR1 ACVRL1 ADAM10 ADAM23 ADAM30 ADCY3 ADD2 ADGRA3 ADGRE5 ADH5 ADI1 ADK ADO AEN AFDN AFG3L2 AGBL5 AGFG1 AGPAT2 AGPAT5 AGTPBP1 AHDC1 AHNAK2 AIF1 AJAP1 AK1 AK2 AKAP12 AKAP17A AKAP5 AKAP7 AKAP9 AKR1C2 AKR7A2 AKT1 AKT3 ALAS1 ALDH1A1 ALDH3A2 ALDH3B1 ALDH6A1 ALDOA ALG5 ALOX5 ALOXE3 AMBRA1 AMD1 AMDHD2 AMIGO2 AMOT ANAPC15 ANGEL2 ANGPTL2 ANKMY1 ANKRD12 ANKRD36 ANO2 ANP32A ANP32B ANP32E ANXA4 ANXA7 AOC2 AP1S2 AP2M1 AP2S1 AP3B2 AP4E1 AP5M1 AP5Z1 APAF1 APBB3 APOBEC3C APOC1 APOOL APP AQP9 ARAP3 ARCN1 ARFIP2 ARG2 ARHGAP1 ARHGAP4 ARHGAP44 ARHGAP45 ARHGEF16 ARHGEF2 ARHGEF3 ARHGEF6 ARHGEF7 ARL14 ARL2 ARL4C ARL6IP1 ARL6IP4 ARL6IP5 ARMC1 ARMC6 ARMCX6 ARNT2 ARPC1A ARPC1B ARPP19 ARSA ARSB ASB9 ASCC1 ASCC3 ASF1B ASH1L ASNS ASPHD1 ASPSCR1 ASS1 ATF1 ATF2 ATF3 ATF4 ATF5 ATF6 ATG3 ATMIN ATN1 ATP11B ATP1B1 ATP2A3 ATP2B2 ATP2C1 ATP2C2 ATP5F1A ATP5F1E ATP5MC1 ATP5MC2 ATP5MF ATP5PF ATP6V0A1 ATP6V0B ATP6V0E1 ATP6V1D ATP6V1E1 ATP8B4 ATR AUNIP AVL9 AZGP1 B3GALNT1 B3GALT2 B3GNT3 B4GAT1 B9D1 BAAT BACE2 BAD BAG2 BAG5 BASP1 BAZ1A BAZ1B BBLN BCAR3 BCL2L2 BCL7B BCL9 BCLAF1 BCOR BDH1 BECN1 BEST1 BET1 BICDL1 BID BIN1 BIN2 BIRC5 BLMH BLNK BLTP1 BLTP2 BLTP3B BLVRA BLVRB BMP2 BMS1 BNIP3L BOP1 BPTF BRAF BRD2 BRD3 BRF2 BRINP1 BTG2 BUB1 BUD23 C11orf68 C14orf132 C1QBP C1QL1 C1orf35 C1orf50 C2CD5 C6orf47 C7 C8orf33 CA8 CAB39 CACFD1 CACNA1C CACNA1H CACNA2D1 CACNA2D2 CACNG2 CACNG4 CADM4 CALCOCO1 CALCOCO2 CALCRL CALHM2 CALU CALY CAMKV CAMSAP2 CAP1 CAPN15 CAPNS1 CAPZB CARD10 CARD14 CASC3 CASK CASP9 CAST CAT CBFA2T2 CBX3 CBX5 CBY1 CCDC25 CCDC28A CCDC28B CCDC47 CCDC59 CCDC6 CCDC85B CCDC92 CCL20 CCL5 CCN1 CCN4 CCNA2 CCNB1 CCNB2 CCND1 CCND2 CCNF CCNO CCT2 CCT4 CCT5 CCT6A CCT7 CCT8 CD151 CD1A CD2BP2 CD320 CD40 CD44 CD59 CD68 CD79B CD81 CD93 CDC20 CDC25A CDC25B CDC27 CDC37L1 CDCA3 CDCA8 CDH15 CDH2 CDH5 CDH8 CDK1 CDK19 CDK4 CDK7 CDKL3 CDKN1A CDKN1B CDKN3 CDON CEACAM6 CEBPB CEBPZ CELSR1 CELSR2 CEMIP2 CEND1 CENPA CENPF CENPM CEP15 CEP162 CEP295 CEP55 CEP70 CEP97 CEPT1 CERS4 CETN2 CETN3 CFAP44 CFAP46 CFI CGGBP1 CHAC1 CHCHD7 CHD3 CHD5 CHEK1 CHEK2 CHFR CHIC2 CHKB CHMP1B CHMP4A CHMP6 CHMP7 CHPF CHSY1 CHTOP CIAPIN1 CIC CILP CIRBP CIT CITED1 CKAP4 CKS1B CLBA1 CLCN2 CLCN6 CLCN7 CLIC4 CLIP1 CLIP3 CLIP4 CLPTM1 CLSTN1 CLTB CLTC CMA1 CMC2 CMTM6 CNDP2 CNGA1 CNNM1 CNOT2 CNOT6 CNOT7 CNP CNTN1 COASY COG7 COL13A1 COL3A1 COL8A2 COL9A1 COLGALT1 COMMD10 COMMD3 COMMD4 COPA COPB1 COPB2 COPS3 COPS7A COPS7B COPZ1 CORT COTL1 COX10 COX15 COX17 COX5A COX5B COX6A1 COX7A1 COX7B COX8A CPE CPEB1 CPLANE1 CPLX2 CRABP2 CREBBP CREBL2 CRHR1 CRIP2 CRISPLD2 CRK CRKL CRTAP CRY2 CRYZ CSE1L CSF1 CSF2RB CSK CSNK1A1 CSNK1E CSRNP3 CSRP1 CST3 CSTF2 CTCF CTDSP2 CTLA4 CTNND1 CTSD CTSL CUBN CUL4B CYC1 CYLD CYP2J2 CYRIB CZIB DAD1 DAG1 DAGLA DARS1 DAZAP1 DAZAP2 DBT DCAF11 DCAF17 DCAF4 DCK DCP2 DCPS DCTD DCTN2 DCTN4 DCTPP1 DDAH1 DDT DDX11 DDX39A DDX46 DENND1B DENND4B DENND6B DERA DES DET1 DFFA DFFB DGKG DHDDS DHFR DHRS7 DHX15 DHX9 DIMT1 DIP2C DIPK1A DIPK2B DKK3 DLD DLG3 DLGAP5 DMAC2 DMPK DNAAF1 DNAH6 DNAI7 DNAJA3 DNAJB2 DNAJC1 DNAJC17 DNAJC8 DNAJC9 DNAL4 DNMT3A DNTTIP2 DOC2A DOCK1 DOCK4 DOK5 DONSON DPF2 DPH2 DPM2 DPYD DPYSL2 DPYSL4 DR1 DRAP1 DROSHA DSCAM DSCC1 DST DTX3 DUSP1 DUSP11 DUT DYNLT3 DYRK1A E2F4 E2F8 E4F1 EBNA1BP2 EBP ECHS1 ECI1 ECI2 ECSIT EDEM1 EDF1 EDN1 EDRF1 EEF1A1 EEF1AKMT3 EEF1B2 EEF1E1 EEF2 EFCAB14 EFCC1 EFHC1 EFNA1 EFNB2 EGFR EGLN3 EIF1 EIF2AK3 EIF2D EIF3F EIF3M EIF4E EIF4EBP1 EIF4H EIF5 EIF6 ELAC2 ELF2 ELF4 ELL2 ELOVL1 ELOVL6 ELP1 ELSPBP1 EMC8 EMCN EML1 EML2 EMP3 ENOPH1 ENOSF1 ENTREP1 EOLA2 EPB41L1 EPB41L5 EPHB1 EPHB4 EPRS1 EPS8L1 ERAL1 ERBB4 ERCC2 ERCC8 ERG28 ERH ESRP1 ETF1 ETHE1 ETNK2 ETV1 ETV5 EWSR1 EXO1 EXOSC10 EXOSC2 EXOSC4 EXOSC9 EXT1 EXTL2 EZH1 EZH2 EZR F2R F3 FABP5 FAH FAM149B1 FAM163A FANCG FANCL FASTKD5 FAU FAXDC2 FBXL18 FBXL2 FBXL6 FBXO21 FBXO38 FBXO7 FBXW4 FCER1A FDFT1 FEM1B FEN1 FERRY3 FFAR3 FGD2 FGF12 FGFR2 FHL1 FIBP FILIP1L FIS1 FKBP1A FKBP3 FKBP4 FLAD1 FLCN FLOT1 FLOT2 FLT1 FLT4 FN1 FOCAD FOLR2 FOXC2 FOXM1 FPR2 FPR3 FRG1 FRMPD1 FSD1 FST FSTL1 FTL FUT1 FXYD5 FYCO1 FZD5 FZD9 G0S2 G3BP1 G3BP2 G6PD GABRA2 GABRG3 GADD45A GAK GAL3ST4 GALE GALNT2 GALNT7 GAS6 GBP1 GCK GCN1 GDAP1 GDAP2 GDF10 GDF15 GDI2 GDPD2 GEMIN2 GEMIN4 GEMIN6 GET1 GET3 GFAP GFUS GGNBP2 GGT1 GID4 GIMAP6 GINS2 GJA1 GJA5 GJB1 GLDC GLI1 GLIPR1 GLOD4 GLRX GLS GLT8D1 GLUD1 GMCL1 GMDS GMFB GNA13 GNAI2 GNAO1 GNAS GNG10 GNG12 GNG5 GNG7 GNPDA1 GNRH1 GOLGA1 GOLGA7 GOLGB1 GOLPH3 GOLT1B GON4L GPAA1 GPATCH2L GPC3 GPC4 GPD1L GPER1 GPI GPM6B GPN3 GPR137B GPR162 GPR20 GPR3 GPR37 GPR39 GPRC5A GPX4 GRAMD2B GRB7 GRHL2 GRHPR GRIK1 GRIN1 GRK5 GRP GRPEL1 GRWD1 GSPT1 GSS GSTA1 GSTP1 GTF2A2 GTF2E1 GTF2F2 GTF2H5 GTF3A GTF3C1 GTF3C5 GTPBP2 GTPBP8 GTSE1 GUCY1A1 GYS1 GZMK H1-10 H1-2 H2AC13 H2AC6 H2AJ H2AX H2BC11 H2BC9 HAAO HABP4 HACD1 HADH HADHA HAND2 HAPLN2 HARS1 HARS2 HAUS4 HBP1 HCK HCN2 HDAC1 HDAC2 HDAC4 HDAC6 HDAC7 HDGF HDGFL3 HEATR1 HEATR3 HELLS HES2 HEXB HGH1 HGSNAT HHEX HIBCH HIC1 HIF1A HIF1AN HIGD2A HIRA HLA-B HLA-F HLTF HMG20A HMG20B HMGA1 HMGA2 HMGB2 HMGB3 HMGCS1 HMMR HMOX1 HNRNPA2B1 HNRNPC HNRNPD HNRNPF HOMER3 HOXA3 HOXA4 HPCA HPCAL1 HPGDS HPRT1 HPS1 HPS4 HSD11B2 HSD17B10 HSD17B11 HSD17B14 HSDL2 HSF1 HSP90AA1 HSP90B1 HSPA8 HSPB1 HSPB6 HSPD1 HSPE1 HUS1 IARS1 IARS2 ICMT IDH1 IDH2 IDH3G IDI1 IDO1 IDS IER5 IFI27 IFITM3 IFNAR1 IFT20 IFT25 IFT38 IFT70A IGF1 IGF2R IGFBP2 IGFBP3 IGFBP4 IGFBP6 IL17RB IL18RAP IL1R1 IL20RA IL22RA1 IL2RB IL4R IL6ST ILK ILRUN IMPDH2 INA ING4 INHBB INKA2 INPP1 INPP5K INPPL1 IP6K2 IPO5 IQCB1 IQSEC3 IRAK3 IRF1 IRF6 ISG20L2 ISOC1 IST1 ITGA1 ITGA2 ITGA6 ITGA9 ITGAE ITGAX ITGB1 ITGB5 ITGBL1 ITIH3 ITPK1 ITPKC ITSN2 JCAD JCHAIN JMJD6 KANK1 KANK2 KARS1 KAT2A KAT6A KAT7 KCNB1 KCNJ16 KCNJ2 KCNJ8 KCNK15 KCNN1 KCNV1 KCTD14 KCTD15 KCTD17 KCTD7 KDELR2 KDM2A KDM8 KDR KHDC4 KHDRBS1 KHDRBS2 KIAA0319 KIF15 KIF18B KIF20A KIF21B KIF3B KIF4A KIFBP KIRREL1 KITLG KL KLC1 KLF10 KLF2 KLHDC2 KLHL22 KLHL4 KMT2A KPNA3 KRI1 KRIT1 KRT1 KRT10 KRT2 KRT31 KRT32 KRT7 KRT8 KTN1 L3MBTL1 LAMB4 LAMC1 LAMP3 LAP3 LARP1 LASP1 LBR LDB1 LDHB LEF1 LEPROT LGALS1 LGALS3BP LGMN LGR5 LIG1 LIMS2 LIN7A LIN7B LMBRD1 LMNB2 LMO2 LMO3 LOXL2 LPGAT1 LRFN3 LRIG2 LRP10 LRP2 LRP4 LRPAP1 LRRC1 LRRC2 LRRC20 LRRC59 LSM3 LSM4 LSM5 LSM6 LSM7 LSS LTBP3 LUC7L3 LY96 LYPD3 LYPLA1 LYRM1 LZTFL1 MACF1 MAEA MAFG MAGI2 MAK16 MALL MALT1 MAN2B1 MAP2K2 MAP3K3 MAP3K4 MAP3K7CL MAP3K9 MAP4 MAPK11 MAPK1IP1L MAPK6 MAPK8IP2 MAPK8IP3 MAPK9 MAPKAPK2 MAPRE3 MARK1 MARK2 MAT2A MATR3 MAU2 MBTPS1 MC4R MCF2L MCM10 MCM2 MCM7 MCM9 MCOLN3 MDC1 MDM2 MED1 MED16 MED20 MED22 MED28 MED4 MELK MEN1 MEST METTL1 METTL18 METTL22 METTL8 MFAP2 MFAP3 MFF MGAT3 MGST3 MIA3 MICALL1 MICALL2 MID2 MIEF1 MIF MIOS MKI67 MKRN2 MLEC MLF1 MLLT10 MLX MMADHC MMD MMP24 MMRN2 MNAT1 MOCS1 MON1B MORF4L2 MOSPD1 MPC2 MPP2 MPPED1 MPZL1 MPZL2 MRFAP1L1 MRM3 MROH7 MRPL11 MRPL12 MRPL19 MRPL20 MRPL22 MRPL23 MRPL46 MRPL58 MRPS11 MRPS12 MRPS15 MRPS16 MRPS2 MRPS28 MRPS31 MRPS35 MRPS7 MS4A4A MSMO1 MSN MSRB2 MT1M MTA1 MTA2 MTCH2 MTERF3 MTERF4 MTHFD2 MTMR14 MTRF1 MUL1 MXRA7 MYBBP1A MYBL2 MYBPH MYC MYCBP MYL12A MYL6 MYO10 MYO1D MYO6 MYOF N4BP1 N4BP2L2 N4BP3 NAA15 NAA50 NACA NAGA NAIP NALF2 NBAS NCAPG NCAPG2 NCAPH NCF4 NCK1 NCK2 NCOA2 NCOR2 NDC1 NDUFA1 NDUFA5 NDUFA9 NDUFAF4 NDUFB1 NDUFB11 NDUFB2 NDUFB3 NDUFS2 NDUFS7 NEB NECAB2 NECAP1 NEDD4L NEIL1 NEIL3 NEK2 NELL2 NENF NET1 NEU1 NFATC4 NFIX NFKBIB NFKBIE NHP2 NIN NIPBL NIPSNAP1 NISCH NIT1 NIT2 NLE1 NMB NMD3 NME4 NMI NMT1 NNT NOC4L NOL9 NOLC1 NONO NOP53 NOP56 NOSIP NOTCH1 NOVA1 NPC2 NPDC1 NPEPL1 NPL NPM3 NPR1 NPTX2 NQO2 NR1H3 NR2F6 NR3C1 NR4A2 NR4A3 NR6A1 NRAS NRG1 NRIP1 NSDHL NSMCE4A NT5DC2 NUDC NUDCD3 NUDT1 NUDT9 NUP133 NUP188 NUP43 NUP54 NUP58 NUP62 NUP85 NUP88 NUP93 NUSAP1 NVL OARD1 OASL OAT OGFOD1 OIP5 OLFML1 OMG OPA3 ORAI2 ORAI3 ORMDL2 OSBPL10 OSGEP OSGEPL1 OSGIN1 OSGIN2 OSR2 OTUD4 OXA1L OXSR1 P2RX1 P3H1 PACC1 PAF1 PAFAH1B1 PAFAH1B3 PAK4 PAM PAN2 PAPPA PAPSS2 PARM1 PARP1 PARP11 PARP2 PARP4 PASK PATZ1 PAX5 PAX6 PAXIP1 PC PCBD1 PCBP2 PCDH12 PCDH8 PCDHB12 PCDHB6 PCGF2 PCLAF PCM1 PCMT1 PCNA PCNX4 PCSK1N PCYOX1L PDCD10 PDCD2 PDCD5 PDE6B PDGFRA PDHB PDHX PDIA2 PDK3 PDLIM2 PDPN PDPR PDS5A PDZD8 PDZRN4 PEF1 PER3 PEX19 PFDN2 PFKFB1 PFKFB2 PFKL PFKM PFKP PFN1 PFN2 PGAM1 PGAP1 PGAP4 PGLS PGM1 PGPEP1 PGRMC1 PHB1 PHB2 PHC3 PHF20 PHGDH PHIP PHKG1 PHLDA3 PI4KB PIAS1 PICK1 PIDD1 PIGL PIGN PIGT PIK3C2A PIK3C2B PIK3R3 PIM2 PIN1 PIN4 PIP4K2B PJA1 PKMYT1 PKN2 PLA2G15 PLA2G4A PLAAT1 PLAC8 PLCB3 PLEK2 PLEKHA5 PLEKHA6 PLEKHH3 PLEKHM1 PLEKHO1 PLIN2 PLK1 PLK2 PLK4 PLN PLOD2 PLOD3 PLS1 PLSCR3 PLSCR4 PLVAP PLXNB3 PMM2 PMPCA PMPCB PNN PNO1 PNP PNPLA3 PNPLA4 POLA2 POLD2 POLDIP2 POLE2 POLE3 POLG2 POLR1C POLR1E POLR2A POLR2E POLR2F POLR2G POLR2H POLR2I POLR2L POLR3K POP1 POP5 POP7 PPARA PPARG PPCS PPFIBP1 PPIA PPIB PPIE PPIH PPL PPM1A PPP1CA PPP1R12A PPP1R13B PPP1R15A PPP1R26 PPP1R8 PPP1R9A PPP2R2A PPP2R3C PPP2R5A PPP2R5B PPP2R5E PPP4R2 PPP6R2 PQBP1 PRC1 PRDM1 PRDM2 PRDM4 PRKAA1 PRKACA PRKAG2 PRKAR1B PRKAR2A PRKCG PRKD3 PRKDC PRKG1 PRKRA PRMT1 PRMT2 PROS1 PROZ PRPF3 PRPF4 PRPF6 PRPS2 PRR7 PRRC2B PRSS23 PRUNE1 PRUNE2 PSIP1 PSKH1 PSMA1 PSMA3 PSMA4 PSMA6 PSMA7 PSMB2 PSMB3 PSMB4 PSMB5 PSMB6 PSMB8 PSMC1 PSMC2 PSMC4 PSMD1 PSMD10 PSMD12 PSMD2 PSMD4 PSMD8 PSMD9 PSME1 PSME2 PSME3 PSMG2 PSPH PSRC1 PTBP2 PTBP3 PTGDR PTGES3 PTMA PTOV1 PTP4A2 PTPN1 PTPN11 PTPN12 PTPN2 PTPN21 PTPN4 PTPRH PTPRN PTRH2 PTTG1 PUF60 PUM3 PUS1 PWP1 PXDN PXMP2 PXN PYCARD PYCR1 PYGL PYGO1 QDPR R3HCC1L RAB11A RAB11B RAB13 RAB21 RAB22A RAB28 RAB2A RAB33B RAB36 RAB3A RAB6A RAB6B RABAC1 RABEPK RACGAP1 RAD21 RADX RAE1 RALYL RAN RANBP17 RANBP3 RANBP6 RAPGEF2 RAPSN RASGRP3 RBCK1 RBL1 RBM14 RBM23 RBM34 RBM41 RBM47 RBMS2 RBMX RBPJ RCAN2 RCC1 RCN1 RDH5 RECQL REEP5 RELB REM1 REPIN1 RER1 RERE RETREG3 RFC2 RFC3 RFC4 RFC5 RFNG RFPL2 RFTN1 RFWD3 RFXANK RFXAP RGCC RGS10 RGS17 RHEB RHOA RHOT2 RIBC2 RIPK4 RITA1 RLF RMI1 RNASEH2A RND2 RND3 RNF10 RNF144A RNF34 RNF8 RNFT1 RNFT2 RNH1 RNMT RNPS1 RO60 ROBO1 ROBO4 ROCK1 ROCK2 RORC RPA1 RPA2 RPA3 RPA4 RPAP3 RPIA RPL13A RPL14 RPL15 RPL18 RPL23A RPL24 RPL27A RPL30 RPL31 RPL32 RPL35 RPL35A RPL36 RPL37 RPL37A RPL4 RPL41 RPLP1 RPN1 RPP30 RPP38 RPRM RPS12 RPS13 RPS15A RPS27L RPS3A RPS4Y1 RPS6 RPS6KA1 RPS6KA2 RPSA RRAGC RRAGD RRP1B RRP7A RSBN1 RTL8A RTN1 RTN2 RTN3 RTRAF RUNX2 RUVBL1 RUVBL2 S100A10 S100A13 S100A6 S1PR1 S1PR5 SACM1L SACS SAFB SAMD14 SAR1A SARDH SART3 SAXO6 SCAND1 SCAP SCARF1 SCCPDH SCFD1 SCG2 SCGB1D2 SCGN SCMH1 SCN1B SCN2B SCNN1A SDC1 SDF2 SEC11A SEC24A SEC31A SEC61A1 SECISBP2L SELENBP1 SEMA4C SEMA4D SENP6 SEPHS1 SETDB1 SF3B2 SFN SFPQ SFRP1 SFSWAP SGK2 SH2D1A SH2D3A SH2D4A SH3BGRL3 SH3BP4 SH3GL3 SH3PXD2A SHARPIN SHB SHOC2 SIGLEC7 SINHCAF SIRT7 SKA1 SKIC2 SKIC8 SKP1 SKP2 SLC11A2 SLC12A5 SLC12A7 SLC14A2 SLC16A2 SLC16A6 SLC22A17 SLC24A3 SLC25A10 SLC25A11 SLC25A13 SLC25A4 SLC25A6 SLC28A3 SLC29A3 SLC2A10 SLC30A5 SLC33A1 SLC35A1 SLC35B1 SLC35F2 SLC35G2 SLC37A4 SLC38A1 SLC38A12 SLC61A1 SLC6A11 SLC6A9 SLC7A1 SLC8A1 SLC9A7 SLCO2B1 SLCO4A1 SLIRP SLIT1 SMARCA4 SMARCC1 SMARCC2 SMARCD2 SMARCE1 SMC2 SMC4 SMCHD1 SMG9 SMNDC1 SMYD5 SNAP91 SNAPC1 SNAPC4 SNAPC5 SNCB SNF8 SNPH SNRNP25 SNRPB SNRPD3 SNRPF SNRPG SNRPN SNTA1 SNTB2 SNW1 SNX11 SNX13 SNX17 SNX24 SNX27 SNX6 SNX7 SOCS1 SOD3 SORBS3 SORD SOS1 SOX12 SOX13 SOX18 SOX4 SOX5 SP3 SPAG16 SPAG7 SPART SPATA6 SPCS3 SPDL1 SPEG SPIDR SPINT1 SPON2 SPRR1A SPSB3 SPTAN1 SPTLC2 SRM SRP54 SRP9 SRPRB SSRP1 ST3GAL1 ST6GAL1 ST7 STAMBP STARD5 STEEP1 STIL STK25 STK4 STMN1 STOML2 STON1 STUB1 STX3 STX4 STXBP5L SUCLG2 SULT1A1 SUMO1 SUPT16H SUPT20H SUPT4H1 SUPT5H SUPT7L SUPV3L1 SUSD5 SUV39H1 SUZ12 SV2A SYDE1 SYNCRIP SYNE2 SYPL1 SYT5 TACC3 TADA3 TAF10 TAF13 TAF1D TAF4 TAGLN TAGLN2 TANC2 TAPBPL TARBP1 TAS2R16 TASOR2 TATDN2 TAX1BP1 TAX1BP3 TBC1D15 TBC1D16 TBC1D5 TBL1X TBP TBX5 TBX6 TCEA2 TCEAL2 TCEAL4 TCF20 TCF3 TCF4 TCN1 TCP11L1 TCTN3 TDG TDP1 TDRKH TECR TERF2 TERF2IP TES TESK1 TESK2 TEX14 TEX261 TFAP2A TFB2M TFDP1 TFDP2 TFIP11 TGFB1 THADA THAP11 THAP12 THEMIS2 THNSL1 THOC7 THYN1 TIA1 TIMCC TIMELESS TIMM10 TIMM17A TIMM17B TIMM9 TIMP2 TIMP3 TIMP4 TIPIN TK1 TK2 TKFC TKT TLCD3A TLE1 TLK2 TLL2 TLR5 TM2D3 TM6SF1 TM9SF3 TMCO1 TMED10 TMED3 TMEM106C TMEM11 TMEM135 TMEM140 TMEM158 TMEM214 TMEM258 TMEM260 TMEM267 TMEM35A TMEM50A TMEM50B TMEM80 TMEM97 TMLHE TNFRSF11A TNFRSF21 TNFSF12 TNFSF15 TNPO1 TNS1 TNS4 TOMM34 TOMM70 TOP2A TOP3A TOP3B TOR1AIP1 TP53 TP53AIP1 TP53BP1 TP53BP2 TP73 TPGS2 TPI1 TPK1 TPM1 TPMT TPX2 TRABD TRAFD1 TRAPPC10 TRAPPC14 TRAPPC3 TRAPPC6A TREM2 TREX2 TRIAP1 TRIB1 TRIB3 TRIM13 TRIM14 TRIM15 TRIM2 TRIM21 TRIM22 TRIM26 TRIM31 TRIM32 TRIM38 TRIM46 TRIM5 TRIM68 TRIP13 TRMT13 TRMT61A TRPC6 TRPM2 TRPS1 TSGA10 TSKU TSLIG2 TSNAX TSPAN4 TSPAN6 TSR1 TTC17 TTC31 TTK TTLL1 TTLL3 TTLL5 TTLL7 TTYH1 TUBA1B TUBA4A TUBB TUBB4A TUBB4B TUBB6 TUBG1 TULP4 TUT7 TWF1 TWF2 TXLNA TXNDC15 TXNDC9 TXNL1 TXNRD1 TYMS TYRO3 U2AF2 UAP1 UAP1L1 UBA52 UBE2A UBE2C UBE2I UBE2K UBE2M UBE2Q1 UBE2S UBE2W UBE2Z UBE3C UBP1 UBR7 UBXN7 UCK2 UEVLD UFD1 UFM1 UFSP2 UGDH UNC13A UNC45A UNC50 UPB1 UQCR10 UQCRC2 UQCRH URB2 URM1 UROS USP1 USP11 USP12 USP2 USP22 USP32 USP39 USP7 USP8 UTP11 UTP3 VAPB VARS1 VAT1 VCPKMT VDAC1 VDR VEGFA VGLL4 VHL VILL VIM VIP VKORC1 VPS11 VPS4A VPS4B VPS54 VRK1 VSIG4 VTI1B VTN VWA5A VWF WASHC4 WASHC5 WDCP WDR11 WDR19 WDR3 WDR43 WDR47 WDR6 WDTC1 WFDC1 WFDC2 WHRN WIPF1 WIPF2 WIPI1 WIPI2 WNT11 WNT4 WNT5B WSB2 WTAP XAB2 XBP1 XCL1 XDH XPC XPNPEP1 XPO1 XPO6 XPO7 XPOT XRCC5 YBX3 YIF1A YIPF1 YIPF3 YIPF4 YPEL1 YTHDF2 YTHDF3 YWHAB YWHAE YWHAZ ZBTB14 ZBTB18 ZBTB25 ZBTB43 ZC2HC1A ZC3H3 ZC3H4 ZCCHC10 ZCWPW1 ZDHHC18 ZDHHC6 ZFAND5 ZFAND6 ZFC3H1 ZFHX3 ZFP36 ZFP64 ZFTRAF1 ZFYVE26 ZKSCAN4 ZMPSTE24 ZMYM1 ZNF106 ZNF112 ZNF133 ZNF134 ZNF154 ZNF197 ZNF219 ZNF222 ZNF224 ZNF234 ZNF264 ZNF266 ZNF274 ZNF282 ZNF331 ZNF334 ZNF343 ZNF365 ZNF384 ZNF395 ZNF415 ZNF423 ZNF426 ZNF440 ZNF446 ZNF451 ZNF506 ZNF510 ZNF550 ZNF571 ZNF609 ZNF669 ZNF672 ZNF675 ZNF706 ZNF74 ZNF750 ZNF821 ZNHIT3 ZSCAN31 ZZZ3

Column: Table1.XLSX-target_module_dn_symbol-Unnamed_28
Caption: Click here for additional data file
Genes (2224): A2M AARS1 ABCA7 ABCE1 ABCF2 ABCF3 ABHD17B ABHD5 ABI2 ACAN ACAT2 ACBD3 ACBD4 ACD ACE ACIN1 ACKR1 ACLY ACOT8 ACOT9 ACSL3 ACTR1A ADAM10 ADAM30 ADAM9 ADAMTS2 ADAMTS8 ADAMTSL2 ADCY1 ADCY6 ADGRA2 ADGRB2 ADGRG1 ADH1A ADH5 ADI1 ADM ADTRP AEBP1 AEN AFG3L2 AGAP1 AGFG2 AGO4 AGPAT2 AGT AHCY AHDC1 AHI1 AIRIM AK2 AKAP3 AKAP5 AKAP7 AKR1B10 AKR7A2 AKT1 ALDH1L1 ALDH7A1 ALDOA ALG13 ALG3 ALG5 ALG8 ALMS1 ALOX12 ALOXE3 AMD1 AMIGO2 ANAPC5 ANGPTL2 ANK1 ANKRA2 ANO10 ANP32B ANP32E ANTKMT ANXA2 ANXA7 ANXA9 AOC3 AP1G1 AP1S2 AP5Z1 APEX1 APIP APOC1 APP APPBP2 APRT AQR ARF1 ARF3 ARFGEF2 ARFIP2 ARGLU1 ARHGAP1 ARHGAP11A ARHGAP19 ARHGAP25 ARHGAP33 ARHGDIB ARHGEF1 ARHGEF15 ARHGEF9 ARID1A ARID3B ARL2BP ARL6IP1 ARMCX2 ARMCX6 ARNT2 ARPC1B ARPC3 ARPC4 ARPP19 ARPP21 ARSA ASCC3 ASF1B ASMTL ASPH ASPM ASPN ASS1 ASXL1 ATF1 ATF6 ATG12 ATG3 ATG4A ATMIN ATP13A1 ATP13A3 ATP1B1 ATP2B3 ATP5F1D ATP5F1E ATP5IF1 ATP5MC1 ATP5MC2 ATP5ME ATP6V0B ATP6V1B2 ATP6V1D ATP6V1G1 ATP8A2 ATP8B2 ATP8B4 ATPAF2 ATR AURKA AURKAIP1 AURKB AVL9 AVPR1A B2M B3GALT2 B3GALT4 B3GAT3 B4GALNT1 B4GALT3 B4GAT1 B9D1 BAD BAG4 BANF1 BAX BBC3 BBLN BBS7 BBS9 BCHE BCL11A BCL2L11 BCL3 BCL7B BCL9 BDH1 BDH2 BECN1 BEND5 BEX3 BEX4 BICRA BIN1 BIRC5 BLCAP BLK BLMH BLTP2 BLVRA BLVRB BMERB1 BMPR2 BNC1 BNIP3L BOP1 BORA BRAP BRCA1 BRCA2 BRCC3 BRD3OS BRD8 BRINP1 BRMS1 BRPF1 BRSK2 BSN BST2 BTAF1 BTBD3 BTN2A2 BUB1 BUB1B BUD31 BYSL C11orf68 C14orf132 C1GALT1C1 C1QA C1QL1 C2CD3 C2CD5 C3 C3AR1 C5AR1 C5orf15 C6orf47 CA5B CABP1 CACNA1C CACNA2D1 CALCOCO1 CALM3 CALU CAMK2N1 CAMK4 CAMKV CAMSAP2 CAMTA2 CANT1 CAP1 CAPN11 CAPN2 CAPN5 CAPNS1 CAPRIN1 CARD14 CASC3 CASK CASP1 CASP5 CASP7 CASS4 CAST CAT CAV1 CBFA2T3 CBFB CBR1 CBX5 CBX7 CBX8 CBY1 CC2D1A CCDC121 CCDC170 CCDC186 CCDC59 CCDC86 CCDC88C CCDC92 CCL8 CCN1 CCN2 CCN5 CCNA2 CCNB2 CCNC CCND1 CCND3 CCPG1 CCRL2 CCS CCT3 CCT4 CCT5 CCT6A CCT7 CCT8 CD28 CD300C CD320 CD46 CD53 CD58 CD79A CD79B CD81 CD83 CD9 CD93 CDA CDC123 CDC14A CDC20 CDC23 CDC25B CDC25C CDC37 CDC45 CDC73 CDCA3 CDCA4 CDCA8 CDCP1 CDH1 CDH11 CDH13 CDK1 CDK14 CDK16 CDK19 CDK2AP1 CDK4 CDK6 CDKL2 CDKN1A CDKN1C CDKN2A CDKN2B CDKN3 CDS1 CELF3 CELSR2 CEMIP2 CENPA CENPF CENPM CENPN CEP43 CEP57 CEP70 CERK CERS2 CERS6 CES2 CETN2 CFAP20 CFB CHAF1B CHD5 CHEK2 CHFR CHIC2 CHMP1B CHMP4A CHMP5 CHRDL1 CHRNA10 CHST1 CHST8 CIB2 CIC CIITA CINP CIRBP CIRSR CISD1 CKAP2 CKAP4 CKB CKLF CKMT2 CKS1B CLDN10 CLDN11 CLEC16A CLIP3 CLN6 CLSTN1 CLTA CLTB CLTC CLTCL1 CMPK1 CNDP2 CNGA1 CNKSR1 CNNM1 CNNM2 CNOT7 COA1 COA3 COBL COBLL1 COG2 COG7 COL14A1 COL4A4 COL8A2 COLQ COMMD4 COPB2 COPS4 COPS7A COPS8 COPZ1 COQ2 CORO1A CORO1B COTL1 COX15 COX17 COX4I1 COX6A1 COX6B1 COX7A2 COX8A CPD CPLANE1 CPNE3 CPNE6 CPSF1 CRABP2 CREB3L2 CREBBP CRELD1 CRH CRK CRMP1 CROCC CROT CRYZ CSE1L CSF1 CSF2RB CSGALNACT2 CSK CSNK1A1 CSNK1G1 CSRNP2 CSRP1 CTCF CTF1 CTNND1 CTR9 CTSA CTSK CTSL CUBN CUL9 CWH43 CXADR CXCL10 CXCR6 CYB561 CYBA CYBRD1 CYC1 CYCS CYP19A1 CYP27B1 CYP2E1 CYTH1 CZIB DAB2 DAG1 DAP DAPP1 DARS1 DBF4 DCK DCLK2 DCTD DCTN1 DCXR DDA1 DDAH1 DDB2 DDIT3 DDX10 DDX11 DDX43 DEAF1 DECR1 DEGS1 DENND1B DENND4B DENR DEPTOR DERA DFFA DGCR2 DGCR8 DHFR DHODH DHPS DHRS7 DHX16 DHX8 DIAPH1 DIO2 DIPK1A DIPK2B DKK2 DLD DLG3 DLGAP5 DLX5 DMAC2L DMPK DMXL2 DNAAF1 DNAAF5 DNAI4 DNAJA2 DNAJA3 DNAJB1 DNAJB5 DNAJB9 DNAJC10 DNAJC11 DNAJC13 DNAJC28 DNAJC3 DNAJC4 DNAJC9 DNAL4 DNM1L DNMT1 DNMT3A DNMT3B DOK2 DOK3 DONSON DPF3 DPH2 DPM2 DPYD DPYSL2 DRAP1 DSC2 DSCC1 DST DUSP3 DVL2 DYM DYNC1H1 DYNLRB1 DYNLT3 DYSF E2F4 EBNA1BP2 EBP ECHDC2 ECHS1 ECI2 ECM2 EDEM1 EDN3 EED EEF2 EEIG1 EFR3B EGFL6 EGLN3 EHBP1 EHD2 EHF EIF2B1 EIF2B3 EIF2D EIF2S1 EIF2S2 EIF3B EIF3E EIF4A1 EIF4EBP1 EIF4G2 EIF5 EIF5B ELAVL1 ELAVL2 ELK1 ELOVL4 ELOVL6 ELP1 ELP5 EMC2 EMC3 EMC6 EMP1 ENGASE ENOPH1 ENOSF1 ENPP1 ENTPD7 ENTR1 ENY2 EP300 EPB41L2 EPB41L3 EPHA4 EPHX2 EPOR EPRS1 EPS15L1 EPS8 ERBB2 ERC1 ERCC3 ERCC8 ERGIC2 ERGIC3 ERLIN1 ERN1 ERO1A ERP29 ERP44 ESD ETFB ETFDH ETNK2 ETV3 EVPL EXO1 EXOC7 EXOSC8 EXOSC9 EXTL3 EYA2 FAAP100 FAM117A FAM120A FAM131B FAM149A FAM149B1 FAM193A FAM216A FAM222B FAM53C FANCL FASTKD4 FAT1 FAT2 FBXL14 FBXL15 FBXL18 FBXO21 FBXO42 FBXO5 FBXW2 FCHO1 FEN1 FGF12 FGGY FIBP FIS1 FKBP1A FKBP4 FLNB FLNC FLT4 FMO3 FMO4 FN3KRP FOCAD FOXA1 FOXD2 FOXE1 FOXF1 FOXF2 FOXJ3 FOXM1 FOXN1 FOXN2 FOXN3 FOXO3 FOXO4 FPR3 FRAT1 FRG1 FRS2 FSTL1 FTSJ3 FUT1 FUT8 FXR2 FXYD6 FYB1 FZD6 FZD9 G6PC3 GABBR2 GABRB1 GABRB3 GABRE GADD45A GAK GALE GALNT1 GALNT11 GART GAS6 GATD3 GCDH GCH1 GCLC GCNT3 GDAP1 GDF15 GDI1 GDI2 GEMIN2 GEMIN4 GET1 GFOD1 GFOD2 GFPT1 GFUS GGCT GGNBP2 GINS2 GINS3 GJA1 GJC1 GLOD4 GLRX3 GLS2 GLT8D1 GLUL GMCL1 GMFG GMPPA GNA11 GNAI2 GNAI3 GNAS GNB2 GNB5 GNG10 GNG12 GNPDA1 GNS GOLGA7 GOLM1 GOLT1B GPATCH1 GPM6B GPN3 GPR137 GPR157 GPR161 GPR3 GPR63 GPS1 GPSM2 GPSM3 GRAMD2B GRAP2 GRB2 GRB7 GRIA4 GRIK1 GRIK4 GRK4 GRK5 GRN GRPEL1 GRWD1 GSE1 GSR GSTA3 GSTT2 GSTZ1 GTF2A2 GTPBP4 GTPBP8 GTSE1 GUSB GYG2 GYS1 H1-10 H1-3 H2AC18 H2AC6 H2AX H2AZ2 H2BC21 H3-3B HAAO HACD1 HADHA HAPLN1 HAPLN2 HARS2 HAUS4 HBEGF HBP1 HDAC1 HDAC2 HDAC5 HDAC6 HDAC7 HDDC2 HEATR1 HEATR3 HELLS HERC2 HERC3 HERPUD1 HIC1 HINT1 HIPK3 HJURP HK1 HLA-DQB2 HMG20A HMG20B HMGA2 HMGCL HMGCR HMGCS1 HMMR HMOX1 HNRNPA2B1 HNRNPA3 HNRNPDL HOXA10 HOXB7 HOXC8 HOXD11 HPGD HPR HRAS HRH3 HS2ST1 HSD17B10 HSD17B4 HSD17B7 HSD17B8 HSDL2 HSP90AA1 HSPA4 HSPA8 HSPB1 HSPB6 HSPD1 HSPE1 HTATSF1 HTR1E HYAL2 HYAL4 IARS2 IBTK ICAM3 ICAM5 ICE1 ICE2 ICMT ICOSLG IDO1 IDUA IER2 IER5 IFI16 IFITM2 IFNAR1 IFRD2 IFT38 IFT56 IFT70A IGF1R IGF2R IGFBP4 IGSF3 IKZF3 IL12RB2 IL15 IL1R1 IL1RN IL27RA IL36G IL6ST IL7 ILK IMP3 IMPDH2 INA INCENP INF2 ING2 ING4 INPP1 INSIG1 INSM1 INTS1 INTS13 INTS15 INTS9 IPCEF1 IQCK IRAK3 IRF1 IRF2 IRF6 ISG20 ISOC1 IST1 ITGB1 ITGB1BP1 ITGB1BP2 ITGB4 ITGB5 ITIH3 ITM2B ITPA IVL JADE1 JADE2 JHY JMJD6 JPT1 KALRN KANK2 KARS1 KAT2A KAT6A KAT7 KATNA1 KAZN KBTBD4 KCNA1 KCNH2 KCNH6 KCNIP2 KCNJ3 KCNJ9 KCNK12 KCNMB2 KCNMB3 KCNN3 KCNQ2 KCTD15 KCTD20 KDELR2 KDM1A KDM2A KDM3B KDM6A KDM6B KDM7A KDR KDSR KEAP1 KHDC4 KHDRBS1 KHDRBS2 KIF13B KIF14 KIF15 KIF17 KIF18B KIF1C KIF20A KIF20B KIF21B KIF22 KIF2C KIF3C KIF4A KIFAP3 KIFBP KIFC1 KITLG KLC1 KLF11 KLF2 KLF3 KLHDC2 KLHL21 KLHL24 KLK1 KLRB1 KNOP1 KPNA2 KRAS KRT10 KRT31 KRT37 KRT7 KRT8 KTN1 LAD1 LAIR1 LAMA4 LAMB3 LAMB4 LAMTOR5 LANCL1 LAPTM4B LARP7 LARS1 LBH LBP LBR LCK LCMT2 LDHB LETMD1 LGALS3BP LGMN LHPP LIG1 LIMK2 LIN37 LIN7A LIN7B LIN7C LIPA LMNB2 LMO4 LNPEP LONP1 LPGAT1 LRP10 LRP1B LRP3 LRP4 LRP8 LRPAP1 LRRC41 LRRC42 LRRK1 LRRN2 LRRTM4 LSG1 LSM2 LSM3 LSM4 LSM5 LSM6 LTB LTB4R LTBP3 LTBP4 LUC7L3 LYPLA1 MACF1 MAD2L1 MAGEF1 MAN1C1 MAN2A2 MAN2C1 MAP1LC3B MAP2 MAP2K2 MAP2K3 MAP2K7 MAP3K10 MAP3K13 MAP3K3 MAP3K4 MAP3K7 MAP4K4 MAP7D1 MAPK11 MAPK1IP1L MAPK8 MAPKAPK2 MAPKAPK5 MAPKBP1 MAPRE3 MAST1 MAT2B MATCAP2 MAZ MBNL1 MBNL2 MBOAT7 MCCC1 MCM10 MCM3 MCM4 MCM5 MCM6 MDH2 ME2 MEAF6 MED1 MED17 MED28 MELK MEPCE MEST METAP1 METTL16 METTL22 METTL9 MFF MGAT4A MGAT4C MGST2 MIEF1 MIER2 MIF MINK1 MIS18A MITF MKNK1 MKRN1 MKRN2 MKS1 MLEC MLX MLXIP MMP14 MMP15 MMP2 MMP28 MMS19 MNAT1 MOB1A MOB3B MOBP MOCS1 MOG MORC3 MOSPD1 MPG MPHOSPH8 MPP2 MPZL1 MPZL2 MRM2 MRPL12 MRPL19 MRPL20 MRPL22 MRPL3 MRPL42 MRPL49 MRPL58 MRPS16 MRPS18B MRPS2 MRPS27 MRPS35 MRPS7 MRTFA MS4A6A MSH2 MSN MT1E MT2A MT3 MTCL1 MTF1 MTG1 MTHFD1 MTHFD2 MTIF2 MTMR2 MTMR4 MTREX MVK MXD1 MYBL2 MYCBP MYCT1 MYH14 MYOC MYOF MZB1 N4BP1 N4BP2L1 N4BP3 NAA35 NABP2 NAGA NAIP NAP1L1 NASP NAT10 NBEA NBN NCAN NCAPD2 NCAPG2 NCAPH2 NCBP3 NCOA1 NCOA2 NCOR2 NDFIP1 NDRG4 NDUFA1 NDUFA5 NDUFA9 NDUFAB1 NDUFAF3 NDUFAF4 NDUFB1 NDUFB11 NDUFB4 NDUFS3 NEFM NEK11 NEK2 NEK3 NEK7 NENF NEO1 NET1 NFASC NFE2 NFIC NFKBIB NFKBIE NFKBIL1 NFU1 NHLH1 NHP2 NIPA2 NIPSNAP1 NIPSNAP2 NIPSNAP3B NIT1 NIT2 NKRF NKTR NLGN3 NME7 NNMT NOL11 NOLC1 NOP16 NOP53 NOP56 NOVA2 NOX4 NPC1 NPC2 NPDC1 NPEPL1 NPIPB3 NPTX2 NR2F6 NR4A1 NR4A2 NRAS NRDC NRDE2 NRIP1 NRXN2 NT5C NT5DC2 NT5DC3 NUBP1 NUCB2 NUCKS1 NUCLEOLIN NUDCD3 NUP188 NUP205 NUP37 NUP62 NUP85 NUP88 NUP93 NXN NXPH3 NXT1 OAS3 OAZ1 OCEL1 ODC1 ODF2 OIP5 OPA1 OPRL1 OR10H3 ORAI3 OSBPL10 OSBPL11 OSBPL8 OSBPL9 OSR2 OSTM1 OXA1L OXSR1 P2RX4 P4HA1 P4HA2 PACS2 PACSIN3 PAFAH1B1 PAFAH1B3 PAK1 PAK4 PAK5 PALMD PAOX PAPSS2 PAQR3 PARL PARM1 PARN PARP1 PARP11 PARP2 PARVA PATZ1 PAXBP1 PBK PBRM1 PCBD1 PCBP2 PCBP4 PCDH12 PCDH7 PCDHB6 PCLAF PCLO PCMT1 PCNA PCSK2 PCYOX1L PCYT1B PCYT2 PDCD2 PDCD5 PDE1B PDE2A PDE4A PDE4D PDE6B PDHA1 PDHB PDHX PDIA6 PDK2 PDLIM2 PDPN PDS5A PDYN PEF1 PEG10 PELI1 PELI2 PEMT PER1 PEX11B PEX14 PFKP PFN1 PGAM1 PGF PGLYRP4 PGM1 PGM5 PGRMC1 PGS1 PHB1 PHF1 PHF20L1 PHF24 PHF3 PHGDH PHKG2 PHLDA3 PHTF1 PHYH PHYHIP PI4K2A PI4KA PIAS4 PIGA PIGH PIGP PIGT PIK3C2B PIK3CA PIK3R4 PIK3R5 PIM1 PIN1 PINK1 PIP4K2B PITRM1 PKD1 PKMYT1 PKP2 PLA1A PLA2G4A PLAGL2 PLCH1 PLD2 PLEKHA6 PLEKHB2 PLEKHF1 PLEKHF2 PLEKHM1 PLEKHO1 PLEKHO2 PLGRKT PLK1 PLOD3 PLPP2 PLSCR3 PLVAP PLXNB2 PLXNB3 PMEPA1 PMM2 PMPCA PMPCB PNISR PNP PNPO PODXL POGK POLA2 POLD4 POLR1C POLR1D POLR2F POLR2H POLR2I POLR2K POLR2L POLR3C POLR3K POLRMT POM121 PON3 POP4 POP5 POU3F1 PPA1 PPA2 PPARA PPAT PPCDC PPDPF PPIA PPIC PPIE PPM1B PPM1F PPM1H PPME1 PPP1CC PPP1R11 PPP1R12A PPP1R12B PPP1R13L PPP1R14B PPP1R26 PPP1R7 PPP2R2A PPP2R5B PPP2R5E PPP6R3 PRAMEF10 PRDM5 PRDX6 PRELP PRKAA1 PRKAA2 PRKACA PRKACB PRKAG2 PRKAR2B PRKCG PRKCZ PRKX PRLR PRMT1 PRMT5 PROCR PROM1 PRP4K PRPF4 PRR36 PRRC2C PRSS16 PRSS23 PRSS53 PRUNE1 PRUNE2 PSD4 PSEN1 PSIP1 PSMA4 PSMA7 PSMB2 PSMB3 PSMB5 PSMB6 PSMB8 PSMC1 PSMC5 PSMD13 PSMD14 PSMD4 PSMD8 PSMD9 PSME1 PSMG1 PSRC1 PSTPIP1 PTBP1 PTCD2 PTGER4 PTGES3 PTPN1 PTPN12 PTPN14 PTPN3 PTPRF PTPRH PTPRK PTPRN PTTG1 PUF60 PUS7 PXMP2 PYCR1 PYGL QDPR QRSL1 R3HCC1 R3HCC1L RAB11A RAB11FIP5 RAB25 RAB27B RAB3GAP2 RAB40C RAB6A RAB7A RABEPK RABGAP1 RABL3 RAC2 RAC3 RACGAP1 RAD52 RAD54L RAD54L2 RAE1 RAF1 RALB RALGAPB RAN RANBP1 RANBP10 RARG RASGRP3 RASSF2 RBBP4 RBFA RBM14 RBM15 RBM23 RBM34 RBM41 RBM8A RBMS3 RCBTB2 RCC1L RCL1 RDH11 RECK RECQL RECQL4 REEP2 REEP5 REL RETREG2 REXO2 RFC2 RFC3 RFC5 RFTN1 RGCC RGP1 RGS10 RGS16 RHBDF1 RHCE RHEB RHOA RHOBTB3 RHOT2 RIBC2 RIC3 RIDA RIOK2 RIOK3 RIPK1 RIT1 RITA1 RLIG1 RLN2 RMC1 RMDN3 RMI1 RMND1 RMND5A RND1 RNF123 RNF125 RNF128 RNF14 RNF19A RNF208 RNF216 RNF220 RNF38 RNF40 RNH1 RNPS1 RORA RPA2 RPA3 RPAP3 RPGRIP1L RPIA RPL14 RPL15 RPL17 RPL22 RPL27 RPL27A RPL28 RPL31 RPL35 RPL35A RPL36 RPL37A RPL4 RPL41 RPL7 RPLP0 RPLP2 RPN1 RPS15A RPS16 RPS2 RPS24 RPS25 RPS27L RPS4X RPS4Y1 RPS6KA1 RPS6KA5 RPS6KA6 RPS7 RPSA RRAGC RRM1 RRP1B RRP7A RRP8 RSF1 RSL1D1 RSRC1 RTCA RUBCNL RUNX1 RUSC2 RUVBL1 RUVBL2 RYK S100A4 S100A5 S100A6 SACK1E SACM1L SAMD9 SARAF SAYSD1 SCAF11 SCAF8 SCAMP3 SCAMP5 SCAND1 SCARB1 SCARF1 SCCPDH SCD SCGB1D2 SCN1A SCRIB SDC1 SDC3 SDHA SDHB SDR39U1 SEC11A SEC13 SEC24A SEC24B SEC31B SEC61A1 SEC61B SEH1L SELENOT SEMA4F SEPHS1 SEPHS2 SERGEF SERINC1 SERPINH1 SERTAD3 SESN1 SETD4 SETDB1 SF3B2 SF3B3 SF3B4 SF3B5 SFPQ SGCA SGCE SGCG SGPL1 SH2D3A SH3GL1 SHB SHFL SHLD2 SHOX2 SHQ1 SHROOM2 SIAH1 SIGLEC8 SIGLEC9 SIKE1 SIRT7 SKAP2 SKIC2 SKIC8 SKP1 SLAMF8 SLC11A2 SLC14A1 SLC15A3 SLC16A3 SLC1A5 SLC20A1 SLC25A11 SLC25A13 SLC25A14 SLC25A3 SLC25A4 SLC25A44 SLC25A46 SLC25A6 SLC26A2 SLC27A5 SLC27A6 SLC2A5 SLC2A6 SLC35A1 SLC35B1 SLC35D1 SLC35F2 SLC38A1 SLC38A7 SLC39A4 SLC3A2 SLC52A1 SLC5A6 SLC6A9 SLC7A1 SLC7A8 SLC8A1 SLC9A5 SLC9A7 SLC9D1 SLFN12 SLIRP SLITRK5 SLK SLTM SMAD2 SMARCB1 SMARCD1 SMARCD2 SMC1A SMC2 SMC4 SMC5 SMG9 SMO SMPDL3A SMPX SMS SMURF1 SMYD5 SNAI2 SNAPC4 SNCB SNCG SND1 SNF8 SNIP1 SNRNP25 SNRPA SNRPB SNRPC SNRPD1 SNRPE SNRPF SNW1 SNX1 SNX13 SNX2 SNX27 SNX6 SNX7 SORBS3 SORD SP4 SPAG7 SPATA7 SPC25 SPDEF SPDL1 SPG11 SPI1 SPOCK3 SPR SPRED2 SPRING1 SPRY1 SPRYD7 SPSB1 SPSB3 SPTAN1 SPTLC1 SPX SQLE SQSTM1 SRM SRP54 SRP9 SRPX SRSF1 SRSF3 SRSF6 SRSF7 SS18 SSB SSBP1 SSPN SSR1 SSR4 ST3GAL5 ST7 ST8SIA1 STAG2 STAMBP STAP1 STAT3 STIL STK11 STK24 STK25 STK3 STK4 STMN1 STOML1 STON1 STRADA STS STUB1 STX6 STXBP1 STYXL1 SUB1 SUCLG1 SUCLG2 SUGP1 SULT1B1 SULT1E1 SUOX SUPT16H SUPT6H SUPV3L1 SUV39H1 SUZ12 SYN1 SYNC SYNGR2 SYNJ2BP SYNPO SYPL1 SZT2 TACC1 TACC3 TADA3 TAF10 TAF4B TAF6L TALDO1 TARBP2 TASOR TATDN2 TBC1D15 TBC1D30 TBCA TBP TBPL1 TBX1 TBX19 TBX5 TCEAL4 TCERG1 TCF12 TCOF1 TDP1 TEAD3 TECR TEFM TEKT2 TENT4A TERF2IP TES TESK1 TEX261 TFAP2A TFB1M TFDP1 TFE3 TFG TFPI TFPI2 TFR2 TGFBI TGFBR3 TGIF2 THAP11 THEMIS2 THNSL2 THOC6 THRA TIGAR TIMELESS TIMM13 TIMM50 TIMM9 TIPIN TKT TLCD3A TLE1 TLE2 TLE5 TLK1 TLR1 TLR7 TM4SF5 TMBIM4 TMCO1 TMED1 TMED10 TMEM106C TMEM11 TMEM123 TMEM127 TMEM140 TMEM160 TMEM168 TMEM184B TMEM231 TMEM248 TMEM258 TMEM35A TMEM40 TMEM50A TMEM50B TMEM53 TMEM59L TMEM8B TMEM97 TMPO TMPRSS3 TMSB10 TMX1 TNFRSF10B TNFRSF11A TNFRSF17 TNFRSF21 TNFSF10 TNIP1 TNNI3K TNNT1 TOE1 TOMM22 TOMM34 TOMM70 TOP2A TOPBP1 TOPORS TOR1A TOR1AIP1 TP53BP2 TP63 TP73 TPI1 TPM1 TPPP3 TPX2 TRAF3IP2 TRAP1 TRAPPC2L TRAPPC3 TREX2 TRIB3 TRIM14 TRIM15 TRIM27 TRIM28 TRIM31 TRIM44 TRIM66 TRIP10 TRIP13 TRMT112 TRMT13 TRNAU1AP TRO TRPC4 TRPC6 TSC22D1 TSC22D4 TSEN2 TSKU TSPAN14 TSPAN2 TSPAN3 TSPAN4 TSPAN6 TSR1 TTC12 TTC31 TTC33 TTC39A TTK TTLL12 TTYH1 TUBA1B TUBB TUBB3 TUBB4B TUBG1 TUFM TULP4 TUT4 TWF1 TWF2 TXLNA TXN TXN2 TXNDC9 TXNL4A TXNRD1 TYMS TYROBP U2AF2 UAP1L1 UBA1 UBA52 UBAP1 UBAP2L UBE2A UBE2C UBE2D2 UBE2E1 UBE2I UBE2S UBE3C UBL4A UBN1 UBR7 UBXN2B UBXN4 UBXN7 UCK2 UGP2 UMPS UNC119 UNC119B UNC50 UNC93B1 UNG UQCRC1 UQCRFS1 UQCRH URI1 URM1 USB1 USP1 USP16 USP22 USP32 USP34 USP48 USP49 USP6NL USP8 UTP3 UXT VAMP1 VAMP8 VANGL1 VAPA VAPB VAT1 VAV2 VBP1 VDAC1 VDAC3 VEGFA VKORC1 VPS35 VPS37C VPS9D1 VRK1 WAPL WAS WASF2 WASHC4 WASHC5 WDR12 WDR46 WDR55 WDR6 WDR82 WDTC1 WHRN WIPF2 WIZ WNT5B WRAP73 WTAP XPNPEP1 XPO1 XPO6 XPO7 YAF2 YBX1 YBX3 YKT6 YLPM1 YME1L1 YPEL5 YTHDC1 YTHDF1 YTHDF2 YWHAB YWHAH ZBED2 ZBTB22 ZBTB38 ZBTB44 ZCCHC10 ZCCHC14 ZDHHC11 ZDHHC6 ZFR2 ZFYVE26 ZKSCAN4 ZKSCAN8 ZMIZ2 ZMYM1 ZMYM4 ZMYND11 ZNF117 ZNF132 ZNF134 ZNF135 ZNF140 ZNF154 ZNF165 ZNF180 ZNF215 ZNF222 ZNF226 ZNF234 ZNF250 ZNF264 ZNF280D ZNF34 ZNF343 ZNF391 ZNF395 ZNF423 ZNF440 ZNF468 ZNF500 ZNF529 ZNF532 ZNF557 ZNF593 ZNF609 ZNF638 ZNF671 ZNF672 ZNF711 ZNF750 ZNF76 ZNF770 ZNF783 ZNF821 ZSCAN32 ZWINT ZXDC
